Source: Rummagene, which extracts columns of genes from supplementary tables. Genes are given as human symbols even where the study used another organism, and not in the table's order.

Genes (7): ACTB B2M GAPDH GUSB HPRT1 PGK1 TFRC
Column: 12864_2015_Article_1274.nxml--Unnamed_0
Caption: array as well as three publicly available datasets from Gene Expression Omnibus (GEO). Table **1**  Reference gene regression coefficients from gene expression datasetsB2MHPRT1HPL13AGAPDHACTB18SGUSBPGK1TFRC

Genes (8): ACTB B2M GAPDH GUSB HPRT1 PGK1 RPL13A TFRC
Column: 12864_2015_1274_MOESM2_ESM.docx-1-Internal_Controls

Paper: PMC4335788
